Gene lists read by software from the paper's tables and supplementary files (Rummagene). Names were converted to human gene symbols, whatever the organism studied; row order is not kept.

Genes (2498): GFRA3, MAN1A1, CCNB2, GRM4, KLF11, ALDH5A1, LIMD2, CEP131, SCUBE2, ALDOC, AURKA, HOMER3, POLR2A, SESN2, PHLPP2, SSBP2, FRMD3, ZNF488, SESN3, IRAK2, GP6, FOCAD, DUSP4, HID1, PPP2R5D, TCAF1, MANEA, POLM, ACADS, NRBP1, IFFO2, PGM2, TDRP, SYBU, NTHL1, SLC47A1, BCL2, ALOX5, PSMC1, EIF3G, COXFA4L3, SPC25, SIRT1, PHF21B, CHGB, BCL7C, COX20, MAPKAPK3, HEATR4, MYRF, DHRS3, NPIPB6, LHFPL2, H4C3, ZNF90, DDR1, QTMAN, ACAP1, UBN2, HYAL2, GTF3C4, GPR157, FOXM1, SLC16A14, CRY2, REC8, SYNRG, BIK, LTBP1, LOC400499, TRPS1, SHANK1, PPM1L, ZSCAN23, ABHD5, ALDH16A1, DLL1, GCNT4, TNC, RNF112, PCDHB9, ZBTB8A, PPFIA4, GLB1L2, C1S, FBLN2, GJC2, TMCC1, RHOBTB2, DPEP1, ANKRD39, ZNF610, COX11, HRK, DNALI1, CTBS, H3C10, PLCB1, ZDHHC22, KLHL21, MRPS18A, DACT1, GRIP1, HERPUD1, RRAGC, APOBEC3D, MRAS, ZSWIM5, CDCA7, SCART1, ZNF892, ATOH8, ACTN1, DTNB, DYNC2I2, ZNF382, RNFT2, CLDN15, RELN, ADAMTS14, PNRC1, PCDH12, NHLRC1, CCDC17, SPI1, CDK5, CHST14, NOS3, ZNF775, CDKN2B, C16orf86, MRPL46, HK1, ABHD15, CD83, HSP90AA1, ZNF805, NAT14, TOR4A, IL1B, KPNA5, RNF122, ZNF91, ZNF740, PIMREG, R3HCC1L, CA2, CORO2B, UCN2, STEAP1B, VASH1, SNCB, EPC1, HBEGF, PCSK5, CMTM1, ULBP2, PNRC2, TMT1B, HDGFL2, CPEB3, ADAMTSL4, TXNL4B, C1R, SH3GLB2, SPMIP1, AP3B2, ZNF836, CXADR, SARS2, ETV7, ZNF503, SMAD7, PPP2R2A, LSAMP, HK2, GLT8D1, ZBTB43, ZNF460, MED13L, UGP2, DCAF4, AOC2, NUDT18, HYAL1, RPS14, SFXN2, FAM124A, PFKP, PAPSS1, GLIS2, QRFPR, MLLT11, STK39, ERV3-1, NCR3LG1, CCDC171, FAM117B, DENND2C, KICS2, ZNF521, LCOR, BACH2, TENT5C, EIF2AK3, TINCR, PAOX, ZCCHC2, SPNS2, PTRH1, KREMEN2, SLC24A1, GADD45B, HIVEP2, GJD3, VWDE, TMEM108, TFPT, ZNF708, ADAMTS5, MKNK2, MAML3, FAM229B, LINGO1, ZNF667, FZD5, EML3, CCDC117, LY6E, TUBB6, MFHAS1, TNFRSF10B, CDK6, PROCR, DNAH3, P2RY11, ELMO3, ZWINT, TMEM200C, AMIGO2, PTAFR, LGI4, RBP7, COL17A1, PDE10A, H2BC12, SLC23A3, CAMKK1, RALBP1, TSHZ3, CARMIL2, H2BC8, PRKCSH, CINP, CYP27B1, IRS1, KRT8, CBX6, ZNF136, CD82, S100A3, NCAPD2, SMIM47, SLC3A2, KDM7A, ACHE, RBM45, TMC8, NGEF, DHCR24, NFIB, MAFK, NMB, RNF44, C1QL1, ZNF493, DGCR6, MOB3B, PBK, KCNK12, ZNF205, H4C2, SHOX2, DBN1, TMEM59L, CPNE9, WBP2NL, ZNF865, FHIT, EGLN1, GPLD1, MRPL16, FBXO33, FN1, SIDT1, FAM131B, BAZ2B, CTPS1, HOXB8, TRIM65, SHH, CNN1, CENPA, MEX3A, ARHGAP9, COX8C, RUVBL2, PTPRK, C1QTNF3, SPOCD1, ZBTB37, PIPOX, SFXN3, MYO1D, AXIN2, IFITM1, ABTB2, CAPNS1, MYO7B, KRT18, ZFP62, FAM43A, HES7, ATXN1L, OR2B6, FMNL1, HSPA1L, ZNF70, ACSS1, ZNF284, HAP1, CDAN1, ZC3H8, TBX2, PGRMC2, ZFYVE1, C21orf91, TLL2, TMEM198, ECI2, PAFAH2, VWA8, EPM2A, ORC3, KLHL11, FOXO3, ATF6B, JPH1, HNRNPA1L3, RABEP2, APOE, CCHCR1, ZHX2, RBPJ, DUSP10, CYP2E1, SUSD4, CARD6, APEH, ISM1, TP53BP2, HDAC3, HOXB5, LZIC, TMEM266, ZNF595, INSIG1, ARPC1B, CA11, MEX3B, PLEKHO1, PROSER3, GSDMD, ECHDC2, DESI2, SCN4B, ZNF468, ERFE, PXDC1, IFT22, ALOX12B, MXD3, H2BC9, SURF2, ZNF710, ATAD3A, B4GALNT3, POLR2I, BCKDHB, VEGFA, HOXA3, ZSCAN31, SYNDIG1L, LONRF1, CIB1, EBPL, H2BC26, DNHD1, WNT9A, CD19, ZNF254, NF1, ACOT11, LZTS3, TLE3, AMZ1, CAMKMT, PYM1, ATP6V1G2, TRPT1, TRIM22, H2BC5, CCDC89, CCNI, SLC22A31, HDDC3, TMEM256, DGKH, ZBTB45, PER2, SYNGR2, ZNF28, VAV3, PTRH2, TANC2, ABCC9, NXPE3, PEX12, SOCS1, MCF2L, TMOD1, SUOX, MSANTD1, STC2, ZDHHC11B, ZNF124, GAL, SPOCK1, RNF130, ZNF501, HPS6, HVCN1, POMGNT1, MYH15, MLPH, SHPK, CASS4, CAND2, GDF15, ASPHD2, SLIRP, ZNF548, CEP126, NEURL1B, SAMTOR, UNC5B, KIF18B, SEMA3D, MXD1, RNF208, MDH1B, SNAI2, LMO2, OARD1, PGPEP1, MMRN2, SYT1, AGER, CCDC30, TMEM140, KLF9, SNPH, PECR, TCHP, REEP4, CAMK1D, KLHL29, TCF19, B4GAT1, DSC2, MMP17, ZNF853, NQO1, EVA1B, CADM4, RRAGD, MFF, SPC24, PTDSS1, DUSP16, SKAP2, PLD6, CD109, RUMY1, ANXA6, SLC16A10, GABRA5, SLC25A25, CRYZ, ZNF467, HSPA5, TP53INP2, SLC38A2, ARHGAP18, PCDHGA3, RIMBP3, MUC20, LRIT3, MYOM2, TBC1D8, ELAVL3, SKP2, MPND, LRRC28, COMMD3, ADGRB2, CYBRD1, ACTMAP, SIGLEC15, HEXD, PIWIL4, TGFB1I1, SWT1, EMG1, ACAD10, GAMT, ARAP2, BCDIN3D, UPK1A, SAMD15, ZNF350, DRICH1, MGAM2, GUCY1A2, GADD45A, SLC37A4, CPA4, ABCA9, C3, SDK1, GSR, ZNF8, RASGRP1, RWDD2A, TSPAN1, CFD, SSBP4, XKR7, STAC3, GUCY1B1, PLAGL1, RSL24D1, PSMB1, ARL6, DMAP1, CCM2L, TNS2, CCDC34, ZSWIM6, TIGAR, VWA1, USP53, LGALS9, JUND, PPP6R2, ESS2, CRYBG2, PPIF, CAMK2N1, TRIO, DHRS11, ANKRD6, MAGI2, FARS2, LENG1, CD9, FAM81A, INVS, CPT1C, CHRM4, NME3, PPP1R13B, DUSP2, ZNF582, SLX9, ITPRIPL1, OGG1, DYRK1A, BRAT1, S1PR5, H2AC15, NRCAM, MIDN, DNAJB2, ACSM3, LOC112694756, MTF1, MPP3, P3H2, TEF, RGS5, TMEM200A, OCLN, UCP2, ARL4D, PGM2L1, CHST6, IKBKE, TBL3, TNS1, SUSD1, POP1, RAD50, HYPK, ARID5A, SLC4A3, INSYN1, CRISPLD2, ROBO4, ALOXE3, SGK2, IER3, BOLA3, TFPI, CLK1, PLD1, DDI2, C4orf33, ZNF669, ZFP30, TAS2R4, CDC45, SNAI1, RASGRP2, DLX2, MXI1, SELENOH, ZNF264, BRAF, GLIPR2, GCA, ZNF852, VGLL3, ZNF84, FCSK, GDF6, MPRIP, MYEOV, MYLIP, QPRT, TP53, KLF4, TENT5A, MSTO1, SERTAD4, IL1A, FBXO9, USP49, CAPG, CCDC136, TFR2, TMEM86A, NABP2, MYPN, RPS6KA4, ASGR1, PER3, SPSB1, VWCE, SUSD2, ZNF253, IL6R, CNR1, DBNL, JMJD7-PLA2G4B, GNAI1, SAPCD2, CABLES1, NIPAL1, PCDH17, ACTN4, HBP1, C9orf43, NR4A3, TALDO1, F2R, SLC6A12, ZBTB21, ASPSCR1, VCPKMT, BCL3, RND1, ZNF575, DEPDC1B, ZBTB38, GPR153, SKIL, IQCN, H2AC13, GRSF1, MARVELD1, PSMA1, IL16, MLKL, ZNF678, NGF, DTX2, BTF3L4, SYTL3, H2BC7, GLYCTK, FDFT1, NPEPL1, PXN, BTBD9, H4C9, REST, MRPL41, KIF26B, STON2, ZNF555, PLEKHG2, ENG, YWHAE, NXPH4, MYLK3, MATN1, ZNF878, DYNC1I1, CDKN1A, DENND2D, ORMDL3, RAB32, DNAJC3, FTCD, MYOCD, SMAD3, APC2, ABHD17A, MUS81, LIPH, H3C3, GATAD2B, DNAH10, TUBA1A, CNTFR, ZNF283, RASGEF1A, CLDN23, IPMK, PARD3B, PELI3, LYPD5, CAMTA1, POU2F1, TAS2R5, RTN4RL1, ASPNAT, CAMK2G, ALLC, ARL5B, RCAN3, LAP3, CTH, RGS16, ENPP5, SORBS1, SYT7, FOXF1, NAV3, RABL6, THOP1, DACT3, MMP9, OLFML2B, FOXO3B, NEK2, SLAIN1, FOXO6, IQCK, SOD1, C15orf62, CCNB1, SDC1, ANKRD12, SLIT3, MTURN, F2RL1, PPP1R3B, LDLR, LGR6, DKK1, CSK, GTPBP10, PRICKLE1, MBP, TM7SF3, QTRT1, ZBTB22, MRPS24, TDG, RUNX2, HIF3A, STXBP6, TMED10, RORA, MARCHF9, JUN, DNAI7, ZNF549, ANXA8, RNASE4, PLEKHA4, OSGIN1, MZT2A, PLIN2, GABARAPL1, ADORA2B, FILIP1L, SDE2, MMP3, COL26A1, SAMD11, KLF6, SMIM11, SLC67A2, H2BC6, PCED1B, BHLHE40, PCDHB6, ELMOD3, DUSP1, HIPK2, LTBP2, PKP3, GALNT3, TCP11, RFX3, SIRPA, PFN1, BCL6, CBARP, S1PR4, EBF4, TTC5, H1-2, RNMT, HLA-DOB, BMF, PIP4P1, RYBP, DCUN1D2, KCNA7, CD55, EPHA4, PIP4P2, DHRS4L2, CCDC183, DNAJC24, CCDC74A, SEMA4G, HLF, SIRT4, GLP2R, ZNF257, CASP3, C19orf18, TM4SF1, NUFIP2, CCDC154, RGS9BP, JOSD1, PIWIL2, DNAH5, ABCA5, TAGLN3, ALPK3, DHCR7, GPAT3, SECTM1, SPACA9, H4C14, AGO4, BTG3, GALM, WNT7B, ZFP36, EFHD2, TYW5, ZDHHC1, DDIT4L, COL11A2, C1orf216, PSG4, SMOX, HOXA13, TAX1BP3, NKX2-8, TIPE1, CYP1A1, NFKBIA, PRODH, ALDH2, PAX5, HIVEP1, PRKAA2, GAS2L1, CAT, KITLG, MR1, R3HCC1, TMEM121B, RNASEH2A, METRNL, TCP11L2, TXNDC16, CFAP410, LEF1, FNDC10, HSPA6, H3C13, RNASET2, PDZD7, LDHB, TSPAN5, DSC3, TRIAP1, B3GNT5, TOP3A, ACKR3, GPR160, OSCP1, MT1F, TMEM109, SMIM29, NATD1, PXDN, TTYH2, NEB, HECA, PIK3C2B, CDH3, CPOX, SNF8, TMEM223, ATP13A3, TGM1, BBC3, KCNN4, ARRDC4, RAB7B, PDIK1L, MRPS28, GPR63, TMEM86B, CLCN6, THNSL2, SH3BP1, UNC13D, UBA7, METTL21A, HSPA2, TMEM160, ZNF844, FZD1, NR1D1, KDM5B, FUZ, CLEC2D, DCAF11, ARHGDIB, PTPRO, TIPARP, ARHGAP8, KCNH3, UST, MAFF, ZNF790, PNPLA2, YBX2, NIT2, ZNF607, YOD1, FEZ1, NUDC, PAN2, RSAD2, TXNIP, SHISA3, ZNF461, ERAP2, TBCD, CBR1, STEAP1, ACTB, CD24, ANAPC15, KCNK5, OSBPL5, EIF3C, ZNF354B, IFT70A, MARCHF3, EFCAB5, NDRG2, DPH6, NHP2, AP1M2, GNG11, SDCCAG8, TSPAN2, PRELID1, TRIB2, HHAT, PDGFA, LPXN, SCARA3, PLCB3, ERC2, SNX7, ACAD11, EPB41L5, CECR2, GALNT12, HTRA1, CBLB, KLHDC9, METTL9, TRA2B, CREBBP, RASEF, SPIB, BEST3, AKAP3, IFITM3, DHRS1, CYP2D7, ADAMTS1, DCP2, CSGALNACT2, IQCE, CYP4V2, TCIRG1, TGFB2, ZNF506, H4C16, TXNDC5, SHISA8, FAM135A, EXPH5, PHLDB2, H1-3, ZNF675, ROM1, RIC1, RRN3, ANO2, PPARA, AGTPBP1, SKIC8, GSTM4, TTC31, TMEM161A, MTBP, OXTR, ABCA1, IGF1R, MYRIP, ZC3H12C, NDUFAB1, ECM1, BMPER, HAS3, IGFBP4, ZNF525, CGAS, DECR1, EPHB2, PIEZO2, HOXB6, COL13A1, ANXA8L1, PLAC8, PSORS1C1, FHOD1, ETS2, VAMP5, FNIP1, SDCBP2, ME1, LHX1, HMOX1, NEXN, LAMP3, PPP1R14A, ABCC3, PYCR3, FDXACB1, ZNF571, GAPDH, SLC17A7, NR2C2, LOXL1, RNF26, RCSD1, DENND5B, TPGS2, PRKG1, AKT1, RGS10, EHBP1L1, JUNB, SLC43A1, TRIM66, F11R, HSD17B1, CNBP, PSENEN, CXCL3, SNX10, CREB5, ZDHHC12, ENC1, COX5A, IRX1, PKM, PLPPR3, MICB, HES1, SLC35F1, FAM50B, CTSH, TMEM191B, SLC4A7, NR4A2, THOC3, TP53INP1, ASAP3, SCRT1, RAD9B, USP5, MBOAT2, GLUL, CDK5RAP1, BICDL1, TMEM101, VMO1, PNKP, FOXO1, CDYL2, TXK, COQ2, SERINC5, C3orf52, CRTAP, TRPC1, GPR146, EMILIN1, CPT1A, PDGFB, NTN4, STAC, TNRC6C, ANKRD36B, CPEB2, PRSS53, TBXA2R, SSNA1, BCL2L12, GM2A, DPCD, VDAC1, PPP1R35, QARS1, UBAC1, GFRA1, PSG9, PEBP1, P2RX7, BACE1, FERMT1, HAUS1, ESR2, ENHO, MORC3, RAB33B, VGF, MYLK, KCNB1, TOP2B, CREBRF, RASGRP4, H4C1, ARHGEF37, HNRNPD, RSPH4A, NRGN, MAP2, FOSL2, TMEM178B, MYH14, SPSB2, DNAH12, PRRT1, HPX, GNGT2, RHOU, SAMD4A, TPX2, TEX15, ANKRD30B, ZNF791, NUDT8, PCYOX1, DUSP3, EIF5A2, ZBTB34, INSR, LDAF1, STC1, H4C8, NAPEPLD, CYLD, FEM1C, HNRNPA3, ILDR2, JAG1, MAPKBP1, SCN3B, NUP160, ISLR2, PHOSPHO1, EMB, NR6A1, UGCG, SLC66A3, DEF6, FRAT2, C8orf82, TIAM2, EGR3, ALKBH5, SSPN, MSI1, NOTCH1, TLCD1, NKX3-1, ADCY9, ZNF704, REX1BD, ZBTB7B, YPEL2, KCNN2, FAM13B, HIC2, DDIT3, POPDC2, FOXN3, MOK, ANAPC4, AMMECR1L, TRIM58, ZNF395, GIPC3, VPREB3, CACYBP, PITPNM3, MLST8, OGDH, ZEB2, TCAP, RGS3, ERCC5, KCTD15, PPME1, COLQ, ASPH, KRT80, ADAMTS16, TAFA3, KCNH8, SLC27A3, LYL1, DBI, SC5D, AVPI1, TBX6, CCDC174, SLC2A4RG, SMAD9, DLL4, PMEPA1, ZBTB1, PLXNB1, QPCT, YAE1, RAB13, ANGPTL2, ZNF425, KDM6B, LANCL1, GPNMB, CES3, NEURL1, RBPMS, REEP2, NRARP, PERM1, MSMO1, HOXB4, SH3GL2, FAM234B, NPHS1, IGF2, ITGA5, SLC45A3, CXXC5, HECW2, HGFAC, VASN, EFNA1, RASGEF1B, H2AC11, SERPINB2, SLC16A9, H4C5, FNDC3B, BACH1, H2BC11, SOX4, ZNF566, RGPD6, MCUB, SIGLEC1, SYTL2, FHIP1A, ATP13A4, DHRS4, H2BC18, SLC13A3, ANKRD37, AFF3, MGST1, RASL10B, NOVA1, RPL4, FAM43B, RAB38, CRABP2, SCN11A, COL7A1, ITPKC, CAVIN1, RSRC1, NTNG2, CHCHD10, SLC8A2, UBXN11, FAH, EIF1, ZBTB20, RHCG, GTF3C6, ZFAND4, OSBP, TLCD4, GREB1L, NXF1, TMCC3, COL6A3, NMNAT2, SIPA1L2, TMEM14B, SKA1, CXCL8, EPOP, EPAS1, SEMA3E, CCNG2, PYGM, DUSP8, TESC, SMPD4, ICAM5, TFRC, MMD, FBXO44, ZSWIM4, ZNF724, SKIDA1, RNF227, POP5, TMEM240, TNFRSF10A, INKA2, SCPEP1, RIPK4, HOXA9, CRIP1, ICAM3, CAV1, EMC9, NEK3, KCNJ14, DHRS12, DIRAS1, MED12L, COBL, MEST, KATNB1, ZNF850, PCDHB13, GRIN2B, PTMS, SNRPA1, SLC7A9, DLGAP1, MYCBP, ABCA10, H3C11, HDAC7, CPSF7, GPR35, PCDHB5, LAT2, R3HDM1, SLC22A15, ZNF846, ATP6V0A2, CCNT2, OPN3, SRGN, CLIC6, ANPEP, ERCC2, GALR2, HSD3B7, TMEM238, ALPK2, CAMK4, KLHL28, PHF24, RCN3, ATP6V0E2, PLEKHG4, SPAG5, MGAT4A, PLXNC1, KANSL1L, ARHGEF39, ITGB2, FLCN, MT1M, FGF1, IRS2, KLF5, GPRC5C, KCP, FBXO45, MX1, EIF2AK4, ADPRHL1, TMEM232, MARCHF4, TMEM144, SLC30A3, C6orf52, WNT4, LAMTOR3, TRADD, BTN3A2, RBMS3, KLF15, SPNS1, ZRANB1, CHPF, C10orf88, H2BC17, SKA2, GNB1L, DRC5, DGKE, PI4K2B, AMY2B, UTP25, SLC37A2, ITPR1, CDCA2, COX18, EDNRB, SLFN5, PCLO, S1PR2, GLDC, MMP11, CLDN9, TTC28, GFOD1, EIF2AK2, PRAG1, NR1D2, KIAA1549L, IL33R, FAAH, SAP30, ARMC2, GAS6, SLC41A2, ZNF600, TRIM36, IMP3, PLAU, ANKRD13B, ZNF550, PVR, CCL20, PARD6G, IDH1, HINFP, TGFBR1, LRRC37A3, SMARCD2, YPEL5, MCRS1, GPX1, RPL22L1, RAB29, MAFG, ZMAT3, HOXC13, CHST4, NPC1L1, FAABTP, GDPD3, PKP1, SEMA3C, NIPSNAP1, SFRP5, KDM3A, WDR47, TES, DNAI4, PAPPA, MNT, EPS8L2, UPP1, PFKL, SOCS3, FAM217B, PIK3AP1, XBP1, NEBL, PELI2, TNFRSF1A, SLITRK5, ST6GALNAC3, FOXA1, GNPDA1, MYL9, GVQW3, CCDC24, ZC3H6, FUOM, SUSD3, PFKFB3, ZNF518B, COQ3, NOP53, ERG, MCM5, SORD, SIX3, GPS1, CLK4, FRMD6, ZNF841, NAT1, UBXN1, DCPS, SNAP91, CAVIN3, HMGN3, NOCT, TCTN2, SLC30A1, NMU, DARS2, CNST, ANKRD29, ZNF224, BTG1, KANK3, FAM107B, AARS2, ZBTB10, AUTS2, RGS7, SRGAP3, CAVIN4, ZNF585A, KMT2C, MXRA8, AOC3, OTUB2, MAP4K2, TPGS1, KCNH1, ZCCHC14, KIAA1217, PHTF1, PODXL, DOLK, IRAK1BP1, BHLHE41, SULT4A1, SAMD3, KLHL24, SH2B3, JADE2, TEDC2, HYCC2, MFSD6, SMPDL3B, RHOB, ZBTB5, PRSS27, ADGRE2, BBS10, C5, C1QTNF1, PC, FCHO1, PIM1, ZNF154, SUSD6, SERGEF, SCRN2, NETO2, FAM110A, PHKB, KIF1A, MIS12, NPPC, ACOT1, HNRNPA1, PLIN4, ZNF417, NHLH1, PHF19, TMEM141, IFITM10, RILP, TECR, MORN2, SCAND3, AREG, NXPH3, ROS1, FBXL8, MRPL12, STX10, PPP1R15B, PCIF1, IL17D, MGA, SCN5A, DUOXA1, STMN1, DNAJC15, IFT38, PCSK6, AMPD3, ZFHX3, ZNF317, TAPT1, MEF2A, CEP78, FOSB, ADCY4, IL1RAP, RAMP2, FICD, ATF3, UNC5D, TRAM1L1, PSMB9, DZIP1, RHNO1, PSMD3, ABL2, KLF10, GAN, CCDC149, ID2, PLCB2, ALDH7A1, MST1R, FGD4, HDAC9, TBCEL, PANX2, BCAR1, EPDR1, LIF, BEAN1, NKAIN1, NOG, PTGES3L, ARG2, UFM1, USP18, TFAP2C, BOC, CLPB, ADAM8, BUD23, ZFP2, ZNF92, ARL14EP, SELENON, ZNF770, PARPBP, NDUFV2, BANP, LYPD6, SART1, MAP1A, NPHP1, LMNB2, CEP128, BTG2, ZNF532, ELFN2, TSC22D1, ZDBF2, GCH1, PTPRR, XDH, GLIS3, TNFSF12, HMG20B, NAGA, B3GNT4, ULBP1, GSE1, SEMA3G, MLC1, SAMD10, NDRG4, TONSL, PCDHGB2, SARM1, SPTBN4, TSPAN10, KCNH4, TRPV3, ZNF699, GNMT, MGAM, KIF20A, IRF4, STX1A, HBQ1, HCFC2, N4BP2L1, VAPB, TLCD5, GLRB, SBSN, GDNF, MAP3K11, IFI27, KLHDC7B, APCDD1L, SHC3, NUDT22, ARHGAP5, PRKD3, KRT86, SCN9A, ZNF430, UNC79, CCDC167, GABRR2, SELL, BMAL1, SCN4A, NID2, LAMC2, HLX, SNX17, ZNF543, ASNS, SLC6A9, RFPL4A, FAR2, WDR97, KLF14, IK, HDAC4, MIER3, TENM4, CPS1, CIZ1, SLC1A3, DNAJB9, FGF9, SHLD1, H2BC4, CPM, DYNLL2, TEDC1, BRPF3, MRPL55, RBFOX3, SH3TC2, SLC13A5, LOXL4, ZBED8, GPRIN2, PCDHGB6, MRGPRF, ACVR2A, TROAP, IL11, ZNF784, HINT3, ACOX2, SPON2, EIF1B, PAK4, INHBA, APOBEC3C, ATXN1, PARD6B, ATP8B3, H2AC8, PPP2R5B, SPIRE2, UCN, TRIM14, FDXR, PTGER1, ADGRV1, PLEKHD1, CEP55, DRC10, SHBG, SHISA9, PDCL3, CAMSAP3, JMY, NEK9, BEND4, KCNIP2, CAB39L, CROCC, ZNF345, DDX54, ARRDC2, ST3GAL1, TXLNB, HES2, TMEM107, IRGQ, LTO1, HAND2, HCLS1, CDC25A, TP53I11, AVIL, GPX8, NMRAL1, PHGDH, SLC7A2, CHAC1, ZNF771, GLI1, SORBS2, PLOD1, TMEM217, EFNB2, PALLD, PRR11, MORN3, RRAD, ROGDI, CEACAM19, LYST, SATB1, LCA5, ZCCHC9, PGR, CSTPP1, RGS7BP, DCUN1D3, SYCE1L, SLIT2, GDAP1L1, FAM117A, SLC25A45, OMA1, ALKBH7, GUCA1B, PPP1R15A, ERICH2, SUCLG2, CYS1, RUMY3, OTUD4, DNAJC30, STAT5B, ZIC5, BRD3OS, NUDT1, KCNK6, TMEM129, ATF4, GATA6, CSNK1G2, ZSCAN22, PSG5, TOR1B, RASAL2, ZNF414, FOXP1, LRFN3, FCGRT, LAMB3, RTCB, EOGT, SMC1B, CPEB1, PCDH1, FUT8, TVP23B, ITGA2B, ETV1, C14orf132, OVGP1, SLC25A29, CIB2, FBXW8, CRACR2B, JARID2, KRT17, CCDC87, CHLSN, IL15, QTGAL, IGDCC3, ELOVL4, TRAF1, HDGF, RTN4IP1, TBC1D2, CDKN2AIP, GARRE1, MESP2, TARS2, CSF1, ARRDC3, AOPEP, ZMYND10, NDUFAF3, NHLRC4, H3C7, CHIC2, PBLD, RASSF1, SBK2, MNX1, RIN1, RADIL, PXMP4, ZNF367, FGF17, BCKDK, GSTM2, FIBP, INKA1, C11orf96, INHBE, SLC5A3, SRRM5, JAZF1, NBN, C1QL4, PLA2G4C, SINHCAF, DUSP28, PFN2, TH, TBC1D22B, PSEN2, DSEL, FOXD2, IL24, TMEM63C, UCHL1, AMPH, PAIP2B, NRP2, SLC6A16, CRAT, LGALSL, LGR5, ZNF146, CRKL, RSRC2, CSRNP1, RNASEH2C, TMEM62, FBF1, PTCH1, CCDC106, NCAPH, ABCC2, TMEM121, MAK, MRPL4, MAMSTR, NT5DC1, MED10, ARTN, ASTL, TFEB, IQGAP2, ZNF644, FLNC, TTLL7, SLC22A23, VANGL2, GPR75, TBC1D3L, TMEM17, TNFSF15, C2CD2, LMBR1L, SP8, TNFAIP3, PSG2, GATM, NEU1, DNAH6, ARID5B, NAPRT, FBXO32, CHTOP, ABI3, EPHX2, CNKSR3, ALS2CL, EHD3, DDIT4, TAF10, ZNF404, SACK1E, HEYL, CELF4, CHAF1B, COL9A2, SNAPIN, KRTAP5-9, KCNC1, ASTN2, MYOF, GEM, CASP1, GPR137C, DOP1B, PNPLA8, CDKN1C, PPOX, ZP3, CCDC181, EGR2, ZNF827, IFT122, ADISSP, GPR155, FPGT, SNTA1, CLMB, CALB2, ADAMTS2, H3C2, ZNF30, FAM194C, APOBEC3B, CDK15, PSD3, RPUSD3, VPS37C, GSDMB, MUCL3, SPTB, LZTS1, RGS14, GMEB2, CACNA2D1, SEMA6A, SHC1, TMEM92, ZBED8L, RAB36, DECR2, CIART, SGK1, PLK2, PLBD1, SHANK2, MYCL, DLC1, ERAP1, MAP7, PPARGC1A, ANKRD1, NUBPL, MAP3K10, RABGGTA, CDK5R1, ITGB4, UAP1L1, BMP6, NR3C1, H2AC25, CCDC9B, SLC44A4, ZNF66, H4C4, RFESD, MBTPS1, ZNF776, ITGA7, ZNF665, SLC4A5, CFAP53, ZSWIM8, VASH2, SYTL1, MCAM, GRID2IP, SLC25A35, MCF2L2, ZSWIM3, DOCK3, CITED2, SGMS2, SCLT1, PRELID3A, PTH1R, CENPQ, FGF2, SPINT1, POGLUT3, USP36, H2BC15, ZG16B, TSPAN13, ZNF10, ZNF516, RUNX1, KHDRBS3, H1-0, CLDN1, ARL5A, RCL1, COLEC11, CIT, SP5, TRIB1, COL24A1, PPM1K, KISS1, CES2, RNF38, KAT14, TMCO6, CPEB4, OTUD1, POC1A, TSNAXIP1, YRDC, RNF228, PDE1C, SMIM24, GATA2, TF, TMEM143, LAMA3, BRD2, TUFT1, GPR162, OST4, OAS2, MYC, DNAAF9, MNS1, CCNF, BNC1, BST2, MEGF11, LMLN, ENTPD7, CFAP20DC, USP37, SPRY1, DNAAF3, LENG9, WDSUB1, CCDC74B, KCNH2, LYPD1, EDEM3, SACK1A, DRC11, MRPS15, TAF6L, PRR22, SCCPDH, PTPN6, DHRS2, ADRA1B, PSG7, DSP, EXD3, TMEM255B, CYP26B1, ARHGAP45, CEMIP, TMEM139, C19orf38, ERN1, USP31, ID1, SCYL3, SIK2, PACSIN3, AQP3, NOTUM, C17orf107, CDKN3, KIAA1328, CDK18, ZNF383, SH3YL1, PRMT6, KDR, DBP, EVI2B, POU3F2, DSCC1, KBTBD8, TUBGCP6, CHTF18, AHR, SARDH, TIMP2, PRDM1, CORO1A, SQSTM1, HOXB9, CLEC18B, TTLL11, PTMA, SLC25A22, MAP3K6, XKR5, BMP2, ZNF35, IFI35, CEMIP2, COMMD9, SEPTIN5, FST, TMEM53, PMF1, SPAG16, SCNN1A, LIG4, PKN3, HMGCL, EPHB3, DCAF7, IRF1, PAQR8, NDUFB7, PSMD1, IL17RC, HCN4, BCL2L11, FSTL3, DKKL1, ZNF778, THRB, ABHD11, JMJD8, TNFRSF9, SH3BGRL2, CD200, ASH2L, SARNP, SOD2, NEURL3, AURKAIP1, COL4A4, PTGR2, ARHGAP26, ELF1, SLC6A15, WFIKKN1, MAD1L1, TMEM81, ABO, PIK3IP1, CRYAB, TRAPPC12, PRSS16, PCP2, SLC2A3, NFAM1, ARPP21, UBAP1, PLAC8L1, LBH, LPCAT4, CCDC69, FLRT2, JAM2, NFIL3, WDR54, TRMT2A, LURAP1L, MUC1, MYCBPAP, PLXNA4, RBBP9, UBIAD1, TUBB4A, ZNF79, XKR4, SHISAL1, TTC1, PECAM1, GSC, CPAP, THBS3, RLF, ROR1, COL1A1, GTF2E2, PHKG1, NEGR1, DTWD2, ADAMTS9, HIBCH, LIG1, B3GALT1, CXCL2, PLCXD2, TRIM7, TET3, RIT1, HSPA1A, LRRC4B, LONRF2, CXCL16, YJEFN3, KDM4D, NIBAN2, CSRP1, CCDC61, KIAA0513, IL23A, MRI1, ACVR2B, DAAM1, CDKN2C, ZNF175, MOSPD3, GRHPR, B3GALT4, TGM2, KIF5A, MAB21L3, C14orf119, ZNF492, ADM2, BCL2A1, ZNF670, TACSTD2, ITGA3, PAX8, ACRBP, CFAP73, H3C6, H3C8, APIP, RAET1L, ANO4, SMAD6, H2BC21, ADAM12, HNRNPL, NLRP11, SACK1D, SLC27A1, ZMYM5, SLC9A8, SRXN1, GNAI2, PEX16, EHMT2, DYNLT2, LDHA, H4C12, IL18BP, MEOX1, PDE2A, RAB4B, LRRC45, PLEKHA1, FAXC, CHD2, MDK, SPRY2, SLC38A6, ANKRD63, MC5R, SH3TC1, CHMP2A, SEPSECS, SEM1, MRPL35, GPR161, DHX29, MEF2C, ZNF862, HARBI1, BAMBI, CHST13, TCTA, CCDC7, ANGPTL4, POLR3D, POLD2, ZNF749, CNKSR1, SLC25A10, H2AC6, H3C12, GNPAT, SEMA3F, EPPK1, IDH2, GALK1, ODC1, ZNF121, PROB1, PTGIS, CCNP, C1orf162, TOMM34, DMPK, HPDL, CCDC122, PCDHA12, HEY1, CMSS1, PPP1R14C, KIAA0319, ENGASE, PCDHB14, NFAT5, PLSCR4, KALRN, GRB10, INO80D, UNC5CL, MYB, FRAS1, PER1, HOXB7, MMP15, SLC20A1, TAF4B, RAB11FIP1, UFSP1, SLC33A2, RUMY4, FBXO16, CEBPG, PIGK, TRDMT1, TEX9, LSMEM1, TMEM97
Column: 41420_2024_1929_MOESM6_ESM.xls-OVCAR8_FOXM1KD_vs_Control-Genename

Paper: PMC11066125 (part 2 of 2)
